Paper: PMC9222111
Gene lists read by software from the paper's tables and supplementary files (Rummagene). Names were converted to human gene symbols, whatever the organism studied; row order is not kept.

Column: cells-11-01936.nxml--Unnamed_0
Caption: and divided into three categories: (1) EGF, (2) U46619 and (3) EGF and U46619-specific (**Table 1**)  Predicted regulators of the changes in gene expression induced by EGF or/and U46619. IPA software-calculated Z-scores based on annotations in its internal database. Negative and positive Z-scores correspond to predicted enhanced and inhibited the activity of the regulator, respectively. N/A stands for undetermined Z-scores either because there was no enrichment for this regulator for a given dataset (−log(adj-p) = 0) or because of a lack of information concerning the direction in which this regulator may influence enriched genes (-log(adj-p) ≠ 0). Predicted upstream regulators were filtered for EGF, U46619 and “EGF and U46619”-specific ones. To do so, the whole list of putative regulators (Supplementary Table S6) was filtered for Z-scores and adjusted p-values. For instance, to identify actors that may regulate gene expression only when incubated with EGF alone, the list was filtered on one hand for |Z-scoreEGF| ≥ 2 and –log(adj-pEGF) ≥ 3 (corresponds to adjusted p-value ≤ 0.001) and on the other hand for |Z-scoreU46619| < 2, |Z-scoreEGF+U46619| < 2, –log(adj-pU46619) < 3 and –log(adj-pEGF+U46619) < 3. The same strategy was applied for the other categories using appropriate filtersEGF-specificNLRP3U46619-specificPNPT1EGF and U46619-specificKDM5BMAXPCLAFPTGER2S100A6TFEB
Genes (8): TFEB, NLRP3, PTGER2, KDM5B, PNPT1, PCLAF, S100A6, MAX
